Paper: PMC6194152 (part 2 of 3)
Gene lists read by software from the paper's tables and supplementary files (Rummagene). Names were converted to human gene symbols, whatever the organism studied; row order is not kept.

Column: Data_Sheet_8.xlsx-Sheet1-Unnamed_3
Genes (22): PHC2, SLC40A1, TSPAN18, ELMO1, RDH10, LASP1, SPARC, SIT1, AXL, PLK3, MMP2, SULF1, FGFR2, SLC7A5, PDGFRB, ARID3B, UBTD1, ABL1, FAM78A, TMPRSS3, LAMC1, NBL1

Column: Data_Sheet_8.xlsx-Sheet1-Unnamed_4
Genes (7): CALD1, MEIS1, STK38, PRKCA, PGK1, RGL1, SLC8A1

Column: Data_Sheet_8.xlsx-Sheet1-Unnamed_5
Genes (28): DVL3, BRD2, POMT2, MBD6, PPP1R16B, FNDC5, COL1A1, POGZ, LENG8, ATF7IP, NUMBL, HCN3, SLC4A4, ITPKB, LIMK1, VAMP2, DMPK, SPTAN1, NUP153, TLCD3B, JUND, AFF1, NUP210, FLT1, RAB14, MINK1, GNB1, FOXP1

Column: Data_Sheet_8.xlsx-Sheet1-Unnamed_6
Genes (36): PMP22, TNKS2, KLHL3, SMURF2, ABCC5, BAZ2B, SDAD1, EIF4G3, AHCYL1, PKD2, SLC25A27, RRBP1, CHD9, PLAGL1, GATAD2B, PCGF3, UHRF2, DMTF1, HOOK3, RAD23B, WSB1, RHOC, TNPO2, CCNT2, MARK3, FNBP4, OGT, TSC1, PAN3, PHF1, TNRC6A, DGKH, DDX42, NKTR, OGA, MAP3K2

Column: Data_Sheet_8.xlsx-Sheet1-Unnamed_7
Genes (48): ETV6, ARPC5, PRKACB, IL13RA1, MDFIC, GNG12, CORO1C, ELK3, STAM, ENPP5, ST8SIA4, RND3, APBB2, MYO5A, LOX, TIMP2, RAP2A, ARHGEF10, BACH1, PRDM1, CAV1, TNFRSF21, USP3, RBMS1, STARD13, SH3BP5, KIF1B, ETS1, WDR26, RAP2C, CREM, CFL2, SMAP1, ABCB7, PRKCE, CAB39, PRKAR2B, PBX3, FNDC3A, CHSY1, CTBP2, EDEM1, FLI1, CDC37L1, ELMO2, SDCBP, GOLM2, RAP1B

Column: Data_Sheet_8.xlsx-Sheet1-Unnamed_8
Genes (17): DMXL1, DDIT4, BTAF1, TPD52, GARRE1, VPS37B, CDYL, VPS25, OCLN, NPC1, RAB40C, SGPL1, TP53INP1, SESN1, NEDD4L, LGR4, KIF3B

Column: Data_Sheet_5.xlsx--Supplementary_file_3_List_of_specific_hub_genes_of_NEM_MMES_and_MSES_and_common_hub_genes_between_them_in_each_non-preserved_module
Caption: Supplementary File **S5**  List of specific hub genes of NEM, MMES, and MSES, and common hub genes between them in each non-preserved module  Click here for additional data file
Genes (256): STMN1, BCL11A, MND1, ETNPPL, MELK, FKBP9, MARVELD3, SCUBE2, ANO4, ADAM12, CDC20B, PEAK1, BUB1B, ZNF704, VASH2, NEK2, TMEM106C, CPQ, SLC19A1, PMAIP1, TMEM97, LMNB1, CRISPLD1, SHANK2, CDH2, ABTB3, SH3RF2, ANLN, CENPK, CENPF, NETO2, ARL3, LAMA1, CIP2A, SPC25, CHEK1, DIAPH3, SLC16A9, GTSE1, RAI1, CAMTA1, MTCL1, CBY1, MAD2L1, CAVIN4, RRM2, SHROOM4, WIF1, TRIM6, COX7C, CDCA2, CDC6, CDK2AP1, KIF23, SNRPF, TUNAR, CEP55, TIPIN, IL17RB, WDR77, LEF1, DNA2, ZNF618, KIF2C, DKK3, RGS7BP, CDC25C, EPHA5, CEP97, H2AZ2, CGNL1, SAE1, MTFR2, PIGW, KIF4A, VWC2, OIP5, SPAG5, MKI67, UCHL1, SASS6, WDR76, PDGFC, TCF19, SKA2, KLF10, C18orf54, POLE3, TMTC1, SH3BGR, C14orf132, SH3PXD2A, AURKA, RUVBL1, MMP16, ELFN1, CDKN3, NUP43, ISOC1, ZGRF1, HMGA2, RFWD3, ANKRD45, GPAT3, UBE2T, BEX3, GUCY1A2, KNSTRN, SKA1, PCDH10, SGO2, KL, NCAPH, MCM10, TOMM5, PCSK5, BRCA1, ARNT2, FREM1, DUT, KLK1, CCNA1, CCNB1, RAD51AP1, HJURP, ITIH5, KIF14, MRAP2, TPX2, DTL, GCNT1, PBK, TCF4, ZNF786, PAK1, RLN2, CENPI, ANK2, PLEKHG4B, KCNIP4, PARPBP, TPBG, BRIP1, KIF15, RPS17, C5orf34, WDHD1, FEN1, PPP2R2C, GGH, CENPE, EXO1, LRRC3B, PSMC3IP, CKAP2L, NCAPG, CEP19, KMO, TSPAN6, HEATR3, CCBE1, DDIAS, GREM2, DEPDC1, HMMR, SMCO3, DLGAP5, TTK, HELLS, PLK4, BID, HHIP, OPN3, VSTM4, FBN2, SNRPD2, CDK1, CENPN, MID1, ZWINT, ARHGEF26, P2RY14, PNMA8A, SNRPE, BORA, LIN9, TYMS, DIO2, C5, SKA3, LRFN5, TFDP2, NPAS3, ZNF367, IFI27L2, F13A1, CNPY4, ICMT, SLIRP, GAR1, ADAMTS19, TOP2A, TRIM59, RACGAP1, ASCL1, E2F7, NRXN1, NSD2, DSCC1, CENPW, NCAPD2, BUB1, CBX5, MYB, APLP1, CCNE2, GALNT12, EGFL6, ENC1, DNMT3B, PAG1, EWSR1, ARL15, KIF20A, FIRRM, PCDH19, LSM5, RAD51, BLM, PIK3R3, DCAF12, PRKCQ, DACH1, TRIP13, SNRPA, BRCA2, MMD, EPDR1, CCNB2, ZCCHC18, NUF2, PRR11, HIKESHI, SYT1, COLEC12, FRRS1L, KIF18A, RANBP1, CMC2, TENM4, CDCA7, CKS1B, CADM1, POSTN, TNFRSF10B, E2F8

Column: Data_Sheet_5.xlsx--Unnamed_1
Caption: Supplementary File **S5**  List of specific hub genes of NEM, MMES, and MSES, and common hub genes between them in each non-preserved module  Click here for additional data file
Genes (34): ZNF443, CCT5, HOXA10, MEGF9, TCF20, CDK5RAP2, AKAP1, IGF1, GDI2, DNAJC2, HSP90AA1, RAN, OGFOD1, CLTC, KMT2E, RPS23, PSMD1, ASB3, MYLK, NUCKS1, RPL9, RASSF2, SAMHD1, UTP4, RPL15, COL14A1, PPIA, MAPRE1, RPS24, CYB5D1, GREB1, DHX15, ZNF544, MECOM

Column: Data_Sheet_5.xlsx--Unnamed_2
Caption: Supplementary File **S5**  List of specific hub genes of NEM, MMES, and MSES, and common hub genes between them in each non-preserved module  Click here for additional data file
Genes (20): NF1, KIRREL1, RBFOX2, WNT5A, ZNF551, MYO1B, ZCCHC14, SMARCA4, PFKM, SESN3, PPP2R3A, PRSS12, DLC1, ANO1, COL3A1, KDELR2, CCDC170, CDH11, AADAT, AGAP1

Column: Data_Sheet_5.xlsx--Unnamed_3
Caption: Supplementary File **S5**  List of specific hub genes of NEM, MMES, and MSES, and common hub genes between them in each non-preserved module  Click here for additional data file
Genes (64): LRR1, STIL, HYLS1, ATP23, BRCC3, MCM8, TSPYL4, COPS8, ATAD2, KPNA2, MICOS10, UGGT1, CACNA1D, RPL35A, ME1, NDC80, PARD3B, SUV39H2, ORC6, RPL26L1, CHTOP, FBXO5, POLR1C, ASPM, SNRPD3, TRDMT1, CDK6, ATP5F1A, DSN1, CEP152, CHN1, HMGB3, MRPL51, CYCS, PODXL, DRC11, USP10, HSPD1, NRCAM, THYN1, PRC1, SIPA1L1, GPR137C, RMI1, FANCD2, CCT6B, MTHFD1, TUBGCP5, RPL31, COXFA4, EXOG, METTL21A, PRIM1, NUDT15, HSPA12A, IFT25, MIMS2, ATP1B3, CCP110, SMYD3, SHCBP1, NUSAP1, CTR9, KIF20B

Column: Data_Sheet_5.xlsx--Unnamed_4
Caption: Supplementary File **S5**  List of specific hub genes of NEM, MMES, and MSES, and common hub genes between them in each non-preserved module  Click here for additional data file
Genes (32): BHMT2, CENPL, ABCG2, CDCA7L, UBFD1, TSEN2, ZNF300, PLK2, ZNF93, USP49, MSI2, KDM2B, MEST, NONO, RAI14, TRIB2, TUT4, MCM4, CKAP2, VANGL1, SNX18, NRIP1, CACHD1, PTCH1, POLB, MARCKS, CPM, GCLC, CEP162, DNMT3A, PDE5A, SPRED1

Column: Data_Sheet_5.xlsx--Unnamed_5
Caption: Supplementary File **S5**  List of specific hub genes of NEM, MMES, and MSES, and common hub genes between them in each non-preserved module  Click here for additional data file
Genes (87): EGFR, SFPQ, KCTD20, THOC1, XPO7, YEATS2, NAA25, PTEN, IPO9, MYEF2, ABI2, ICA1L, DPH5, LBR, HNRNPUL2, ESR1, ZKSCAN8, TMF1, NAP1L1, MTF2, RPL11, HACD3, TTC19, CHD1L, HNRNPC, PAPOLA, WDR73, HDAC1, GOLIM4, MAP1B, SRPRB, MCOLN3, LUC7L2, SSB, ANAPC7, LSG1, ZBED5, DLG1, ARL6IP1, STX18, AP3B1, PRP4K, NUCLEOLIN, UACA, RPS4X, MAT2A, SALL1, TARDBP, POGK, ANKIB1, RHOBTB1, TNFRSF19, MED1, PFN2, ODF2, ZNF827, EPC1, CCT6A, BMS1, ZNF605, SRP9, VPS45, DHX9, IMMT, TUBGCP4, PIP4K2A, ARHGEF9, HEXB, ATP5F1C, DST, CEP43, RCBTB2, UGCG, ZBTB38, TFCP2, PRPF40A, PGRMC1, FAM168B, PRICKLE2, CKAP5, ANAPC4, ANP32A, PALLD, PKP4, XRCC5, TRIM22, PDIA6

Column: Data_Sheet_5.xlsx--Unnamed_6
Caption: Supplementary File **S5**  List of specific hub genes of NEM, MMES, and MSES, and common hub genes between them in each non-preserved module  Click here for additional data file
Genes (240): SUPT16H, RBBP4, API5, TIMELESS, QSER1, STARD4, PGR, TYW3, CCND2, HAT1, PPIL1, KNTC1, ALDH1A1, PSMA2, BOD1, RALGPS2, DROSHA, KIZ, ECT2, H2AZ1, RBBP7, UMPS, NOLC1, LGALSL, CNTRL, C4orf46, DHX40, TFDP1, POLD3, NUP54, RPL22, NCAPD3, WDR12, TIGD1, TUSC3, HDAC2, DESI2, EED, SRPK1, MCM6, AFF3, POLA1, ZMYM4, NCOA4, PARP1, CCT4, PARP2, DBF4, CETN2, TRA2B, VRK1, RFX5, RAD51C, G3BP1, BUB3, ZNF286A, USP1, SSPN, DONSON, CCDC34, INPP5F, ZWILCH, LDHB, FOCAD, USP13, RRM1, HPF1, ILF2, ACTL6A, SLC39A10, CBX3, TMEM168, CEP78, NPM1, FIGNL1, RDX, GEN1, DIS3L, SNRPD1, FH, SKIC8, NUP107, NUDT21, ALDH7A1, AP3M2, PUS7, VWA8, SPDL1, PHTF2, PCNA, HSPE1, HMGN1, KHDRBS1, OLA1, CCNB1IP1, DNALI1, PABIR2, ZNF682, AZIN1, PTGES3, TOP2B, CENPU, NUP50, HNRNPA2B1, SKP2, NHS, EDNRA, ZNF516, CUL4B, PCGF6, MLH1, KPNA3, VEZF1, DEK, TMPO, GPATCH2, CHML, HDDC2, NCAPG2, HNRNPH3, DNAJC10, ATP5PO, DNAJC9, INTS8, SMC2, STT3B, SMARCE1, CCT2, ANP32E, HSPH1, GALC, ADNP, IFT57, BMPR1A, EXOSC8, DCDC2, LIG3, POGLUT3, UBE2A, VDAC3, NASP, SF3A3, RFC3, TTLL5, XPO1, NUP205, SMYD2, ANKRD50, LCLAT1, ZC3H14, MASTL, ZNF106, HMGB2, FKBP3, R3HDM1, MYH10, HNRNPD, MCM3, FANCL, VBP1, HNRNPA0, NAE1, MIS18A, SRSF10, SMC4, IPO5, TSPYL5, NARS2, PSIP1, BRI3BP, RFC4, SLC39A6, DPY19L1, SEPHS1, RAVER2, GOLM1, LMAN1, ZRANB3, ERH, BRD7, FANCI, BCLAF1, DHFR, RCN2, PRKDC, MSH2, HNRNPM, CPSF6, SRSF3, BLMH, FAM111A, TENT4B, SMC1A, NMT2, TRIM37, ITGA6, CCNA2, NDC1, PRKD3, KIF21A, HMGB1, TIMM21, RUNX1T1, SLC18B1, SRSF7, ARMC1, SYNCRIP, ZNF445, TULP4, HMG20A, ODC1, CTPS1, PHF14, B3GALNT2, EPB41L2, TSLIG3A, SLFN11, PAICS, FAM13B, MSH6, GPSM2, PMS1, SPIN1, SRSF1, HNRNPU, LIPA, POLE2, KIF11, NEMP1, MBOAT1, IARS1, GART, AIFM1, MNS1, HAUS1, PPP1CC, CSE1L, EZH2, ARSJ, PHC1

Column: Data_Sheet_5.xlsx--Unnamed_8
Caption: Supplementary File **S5**  List of specific hub genes of NEM, MMES, and MSES, and common hub genes between them in each non-preserved module  Click here for additional data file
Genes (15): PODN, PLK3, ACTA2, PSTPIP1, KIR2DS5, KIR2DL5A, KIR2DL3, H6PD, GNGT2, KIR2DL2, TAGLN, GNLY, CYTH4, QSOX1, WNT6

Column: Data_Sheet_5.xlsx--Unnamed_9
Caption: Supplementary File **S5**  List of specific hub genes of NEM, MMES, and MSES, and common hub genes between them in each non-preserved module  Click here for additional data file
Genes (18): RAB3IL1, DENND2B, CSF3R, SOCS1, ASB2, AK1, AOAH, DHRS3, TOR4A, TINAGL1, BATF3, EFNB1, LAMC3, ADAM8, POU6F1, TMEM92, ABL1, P2RY6

Column: Data_Sheet_5.xlsx--Unnamed_10
Caption: Supplementary File **S5**  List of specific hub genes of NEM, MMES, and MSES, and common hub genes between them in each non-preserved module  Click here for additional data file
Genes (5): SLC45A3, MEIS3, CD6, TLNRD1, ADRA2C

Column: Data_Sheet_5.xlsx--Unnamed_11
Caption: Supplementary File **S5**  List of specific hub genes of NEM, MMES, and MSES, and common hub genes between them in each non-preserved module  Click here for additional data file
Genes (23): CAVIN1, RASAL3, ELF3, CXCR3, IL12RB1, HLA-G, SPNS2, TNFRSF18, LAIR1, MMP2, SASH3, TMC8, HLA-B, SEMA7A, RASGRP2, GPX3, KRT86, HLA-F, ITGB7, CARD11, ITGAL, LIF, DOK2

Column: Data_Sheet_5.xlsx--Unnamed_13
Caption: Supplementary File **S5**  List of specific hub genes of NEM, MMES, and MSES, and common hub genes between them in each non-preserved module  Click here for additional data file
Genes (40): APBA3, DTX1, SLC7A5, GBGT1, CLDN5, SH2D3C, FBLIM1, GPS2, MAPK7, ARID3B, NBL1, RXRA, CORO7, FAM78A, RHOG, SERTAD1, RELB, TMEM176A, PPP1R18, RIPOR1, TLE2, TMEM86A, GPR153, C1QC, EFHD2, LASP1, TSKU, SPOCK2, PVRIG, CHST1, FKRP, MDFI, CSDC2, SNX33, CD40, GNA15, RIN3, IRF7, CD63, ICOSLG

Column: Data_Sheet_5.xlsx--Unnamed_14
Caption: Supplementary File **S5**  List of specific hub genes of NEM, MMES, and MSES, and common hub genes between them in each non-preserved module  Click here for additional data file
Genes (30): FNDC4, HLA-C, SIRPA, ENG, CTDSP2, ARHGDIB, TBC1D10C, LAT2, FAM20C, FCMR, CSF1, ACKR1, GGT5, SYNPO, HLA-A, PHC2, UBTD1, IGFBP7, ZNF683, ARHGAP23, MAP7D1, CD7, ABI3, LSP1, MXRA8, IRF9, TGFB1I1, SFXN3, TIMP1, MATK

Column: Data_Sheet_5.xlsx--Unnamed_16
Caption: Supplementary File **S5**  List of specific hub genes of NEM, MMES, and MSES, and common hub genes between them in each non-preserved module  Click here for additional data file
Genes (11): AEBP1, MEIS1, CARD6, STK38, CALD1, PTPRC, CHST11, MMP19, OPTN, SAMD9L, GZMB

Column: Data_Sheet_5.xlsx--Unnamed_22
Caption: Supplementary File **S5**  List of specific hub genes of NEM, MMES, and MSES, and common hub genes between them in each non-preserved module  Click here for additional data file
Genes (17): SELENOM, CD52, NKG7, ARHGAP45, APOC1, RAC2, ARHGAP9, FXYD5, PTPRCAP, JAK3, LTB, RUNX3, CORO1A, VSIR, UPP1, IL2RB, SELPLG

Column: Data_Sheet_5.xlsx--Unnamed_24
Caption: Supplementary File **S5**  List of specific hub genes of NEM, MMES, and MSES, and common hub genes between them in each non-preserved module  Click here for additional data file
Genes (73): SNX22, MAST4, KCNJ5, POGZ, LPP, MT-ND4, SPG21, ITPKB, FLT1, IDS, COL1A1, DDX17, KMT2D, NAT16, AGAP9, MTMR9, FAHD2A, KCNH6, SLC35E1, NPFF, ATF7IP, ARHGEF1, LDB3, LENG8, HECTD4, CENPT, PLIN2, DLGAP4, MEIOC, MACF1, DYNC1H1, NUP153, THUMPD3, SLC26A6, TBC1D2B, FMN2, MINK1, SPDEF, UBA1, RSKR, ARHGEF15, SRRM2, MBD6, ZNF451, TMEM67, DDX59, CPSF7, FITM1, EIF3K, SPN, NUMBL, PPP1R16B, SLC25A16, CCDC152, USP34, TCF7L2, PODNL1, COA8, ZNF721, CFLAR, FGFR1, CALCOCO1, PCED1A, SULT1A1, B4GALT1, FBXW12, MZT2B, SKIL, SAMD4B, MT-ATP6, UBQLN4, DMPK, ZNF160

Column: Data_Sheet_5.xlsx--Unnamed_25
Caption: Supplementary File **S5**  List of specific hub genes of NEM, MMES, and MSES, and common hub genes between them in each non-preserved module  Click here for additional data file
Genes (6): GRM2, LIMK1, CPNE5, EXOC3L2, NSUN5, DSPP

Column: Data_Sheet_5.xlsx--Unnamed_27
Caption: Supplementary File **S5**  List of specific hub genes of NEM, MMES, and MSES, and common hub genes between them in each non-preserved module  Click here for additional data file
Genes (14): SPDYE2, SPTAN1, ZSWIM8, SLC35D4, ZNRF1, MLLT6, CEP170B, MT-ND2, APOBEC3G, ZFYVE28, CDH24, DND1, DMWD, CLASRP

Column: Data_Sheet_5.xlsx--Unnamed_29
Caption: Supplementary File **S5**  List of specific hub genes of NEM, MMES, and MSES, and common hub genes between them in each non-preserved module  Click here for additional data file
Genes (8): NOTCH4, RDH13, ARHGAP44, SETD1B, OBSL1, MAP2K7, PRR19, CD37

Column: Data_Sheet_5.xlsx--Unnamed_30
Caption: Supplementary File **S5**  List of specific hub genes of NEM, MMES, and MSES, and common hub genes between them in each non-preserved module  Click here for additional data file
Genes (10): VAMP2, TSC22D4, CNOT3, BANF1, SF3B4, NRSN2, FBRSL1, JUND, MGRN1, DOT1L

Column: Data_Sheet_5.xlsx--Unnamed_32
Caption: Supplementary File **S5**  List of specific hub genes of NEM, MMES, and MSES, and common hub genes between them in each non-preserved module  Click here for additional data file
Genes (22): RDH5, XBP1, PPM1H, SCAF4, ARID2, SLC6A16, ARF1, GALNT2, VPS37A, IFT27, SYMPK, LRCH3, TGIF1, ANKRD13D, GPHRB, MDM4, TOP6BL, HMBOX1, RAB11FIP3, CD276, PMP22, TRAPPC10

Column: Data_Sheet_5.xlsx--Unnamed_33
Caption: Supplementary File **S5**  List of specific hub genes of NEM, MMES, and MSES, and common hub genes between them in each non-preserved module  Click here for additional data file
Genes (10): SUGP2, ZNF763, ZNF662, MYO19, TNKS2, DCAF8, DIS3L2, DNAAF9, ZFHX3, KLHL3

Column: Data_Sheet_5.xlsx--Unnamed_34
Caption: Supplementary File **S5**  List of specific hub genes of NEM, MMES, and MSES, and common hub genes between them in each non-preserved module  Click here for additional data file
Genes (8): ZNF141, PCGF3, CHD2, HOOK3, ZMYM5, APPL2, PANK3, IGF1R

Column: Data_Sheet_5.xlsx--Unnamed_35
Caption: Supplementary File **S5**  List of specific hub genes of NEM, MMES, and MSES, and common hub genes between them in each non-preserved module  Click here for additional data file
Genes (6): L3MBTL1, EBLN2, NINL, RASEF, DGKH, SEC16B

Column: Data_Sheet_5.xlsx--Unnamed_37
Caption: Supplementary File **S5**  List of specific hub genes of NEM, MMES, and MSES, and common hub genes between them in each non-preserved module  Click here for additional data file
Genes (51): USP24, ABCC5, DDX42, ZNF292, LCOR, CDC50A, MARF1, GPCPD1, HNRNPA1, DENND6A, DIP2C, MSANTD2, TARBP1, AHCYL1, ANAPC5, KMT2A, TRIM38, CCDC14, PKD2, CDC16, EIF4G3, RAD23B, ZNF266, METTL3, HNRNPK, KMT5B, ATXN3, MAP3K2, BOD1L1, GOLGB1, MARK3, NPHP3, MDN1, EIF3A, SMURF2, TSC1, UTRN, ZNF10, PAN2, HNRNPDL, SRSF6, PCM1, UHRF2, BDP1, ZNF248, BIRC6, ZCCHC8, PCF11, RALGAPA1, SF3B1, RIF1

Column: Data_Sheet_5.xlsx--Unnamed_38
Caption: Supplementary File **S5**  List of specific hub genes of NEM, MMES, and MSES, and common hub genes between them in each non-preserved module  Click here for additional data file
Genes (52): CREBZF, ARGLU1, CLK1, NBPF1, DMTF1, TTC17, RBM5, RBM6, BLTP1, MYSM1, ZMAT1, TTC14, FNBP4, N4BP2L2, SREK1, DIP2A, CLK4, OGA, WSB1, MFSD8, CCNT2, NKTR, KHDC4, STX16, PHIP, IKBKB, BPTF, BAZ2B, RCOR3, AHI1, TAF1D, TNRC6A, CHD9, PRRC2C, ZNF514, ZNF83, CEP95, OGT, KDM2A, SLC25A27, PAN3, LUC7L3, TIA1, CAPRIN2, SENP7, AKAP9, NEK3, RBM39, ZFC3H1, ALG13, ANKRD10, SRSF11

Column: Data_Sheet_5.xlsx--Unnamed_40
Caption: Supplementary File **S5**  List of specific hub genes of NEM, MMES, and MSES, and common hub genes between them in each non-preserved module  Click here for additional data file
Genes (53): RBPMS, GPRC5B, SPRING1, ING1, PECAM1, IRF2BPL, CD93, ST8SIA4, MS4A6A, CASP1, LOX, UBASH3B, CAV1, LAPTM5, CAB39L, ADA, ENPP2, RTP4, PTPN1, CST7, ETV6, CHST15, C11orf96, SLCO2B1, GPNMB, CERK, MS4A4A, TYROBP, EGR1, LYZ, PGM2L1, CELF2, C16orf54, CCND3, HCST, PBX3, MRAS, TGFA, ITGAM, PLPP1, LYN, UBE2W, HTR2B, EMCN, CD14, NEXN, C1QB, LST1, KLHL6, N4BP1, FGD6, MDFIC, ISCU

Column: Data_Sheet_5.xlsx--Unnamed_42
Caption: Supplementary File **S5**  List of specific hub genes of NEM, MMES, and MSES, and common hub genes between them in each non-preserved module  Click here for additional data file
Genes (8): ADGRL4, CHSY1, FAM135A, AOPEP, FILIP1L, B4GALT5, SLC36A4, HIPK2

Column: Data_Sheet_5.xlsx--Supplemenatry_File_S5
Caption: Supplementary File **S5**  List of specific hub genes of NEM, MMES, and MSES, and common hub genes between them in each non-preserved module  Click here for additional data file
Genes (18): ADAM10, BMP2K, RELL1, RAB23, GIMAP8, TRIM69, ABL2, CYP20A1, ARPC2, DIPK1A, SYTL2, SERPINB1, C1GALT1C1L, SDCBP, CTSS, EPSTI1, SETD7, CRLF3

Column: Data_Sheet_5.xlsx--Unnamed_44
Caption: Supplementary File **S5**  List of specific hub genes of NEM, MMES, and MSES, and common hub genes between them in each non-preserved module  Click here for additional data file
Genes (20): SLC46A3, TM6SF1, F2R, RND3, MSRB3, ETS1, GIMAP7, CYB5R4, TNFAIP8, ENPP5, ELK3, LXN, RTN4, CYRIB, BICC1, PRKAR2B, PARP8, LUM, ARMC9, WIPF1

Column: Data_Sheet_5.xlsx--Unnamed_45
Caption: Supplementary File **S5**  List of specific hub genes of NEM, MMES, and MSES, and common hub genes between them in each non-preserved module  Click here for additional data file
Genes (14): FNIP2, IL13RA1, UBE2E1, GBP1, STARD13, CSRNP2, APBB2, RBMS1, VEZT, RAB31, STAM2, ELMO2, PAK2, ZFAND6

Column: Data_Sheet_5.xlsx--Unnamed_46
Caption: Supplementary File **S5**  List of specific hub genes of NEM, MMES, and MSES, and common hub genes between them in each non-preserved module  Click here for additional data file
Genes (82): CDKN2AIP, SMAP1, CLMP, PARVA, UBR1, FLI1, RNF145, TPST1, TGFBR1, OSTM1, SP140L, ABCB7, SAMD9, DOCK10, PTP4A2, CAB39, STAM, CD59, ASAP2, SLC41A2, TDP2, EDEM1, HSPBAP1, STK17A, RPS6KA3, CDK17, RNASEL, CLIC2, BACH1, RECQL, SLC2A10, TIAM1, RNF111, USP42, GOLM2, RAP2A, MFSD1, TOR1B, IFIT3, SSH1, SLC38A6, WDR26, DSE, ZC3H12C, GOLT1B, SH3BP5, CDC37L1, LGALS8, PPP4R1, MYO5A, KIF1B, USP3, ARPC5, ARHGEF10, DOCK11, ACTR10, PARP9, CORO1C, FNDC3A, CCDC50, FERMT2, CREM, CFL2, PXDN, ATP6V1C1, GNG12, VAPA, GNB4, COX20, HEATR5A, SNRK, BPGM, ABHD17B, INSIG2, ACOT9, RAP2C, FAS, LEPROTL1, DCBLD1, AREL1, PRKACB, RAP1B

Column: Data_Sheet_5.xlsx--Unnamed_48
Caption: Supplementary File **S5**  List of specific hub genes of NEM, MMES, and MSES, and common hub genes between them in each non-preserved module  Click here for additional data file
Genes (23): PTGDS, WDR45B, PIK3R1, DUOX1, TMEM141, AVPI1, HMGCL, MUC1, DOP1B, TMEM120A, PHYHD1, PLLP, ICA1, BSPRY, LPCAT3, UBE2D2, ACVRL1, MLX, BTBD8, LSS, NEBL, NOL3, PRRG4

Column: Data_Sheet_5.xlsx--Unnamed_49
Caption: Supplementary File **S5**  List of specific hub genes of NEM, MMES, and MSES, and common hub genes between them in each non-preserved module  Click here for additional data file
Genes (27): VDAC1, KIF3B, MYO9A, ENTPD5, ZC3HAV1, FAM13A, SESN1, GCLM, DMXL1, EPCAM, PDCD6IP, RGMB, ABCA5, NPC1, UNC13B, ZNF600, IRF6, OCLN, KLF8, GARRE1, BFAR, NT5E, BTAF1, FRMD4B, ARSD, PAPSS1, PIGG

Column: Data_Sheet_5.xlsx--Unnamed_50
Caption: Supplementary File **S5**  List of specific hub genes of NEM, MMES, and MSES, and common hub genes between them in each non-preserved module  Click here for additional data file
Genes (13): PIGO, AUP1, ARSA, TRIM35, RIPK3, CIAO2B, ARRDC1, ZBTB7C, RABGGTA, CYP11A1, RASSF7, ZDHHC12, LARGE2

Column: Data_Sheet_5.xlsx--Unnamed_51
Caption: Supplementary File **S5**  List of specific hub genes of NEM, MMES, and MSES, and common hub genes between them in each non-preserved module  Click here for additional data file
Genes (32): NUDT16, MOAP1, MTR, RHOU, ARPC3, CDC42SE2, PCCA, SGPL1, SH3BGRL2, CAST, LGR4, TP53INP1, PEX11A, JAZF1, SAT1, UAP1, CNKSR3, OXCT1, THEM4, CDYL, TJP2, CEP44, ATP11B, ADAMTS8, TMSB4X, MIER1, TPD52, RC3H2, CWH43, PPP2CB, CDS1, KIAA1671

Column: Data_Sheet_5.xlsx--Unnamed_52
Caption: Supplementary File **S5**  List of specific hub genes of NEM, MMES, and MSES, and common hub genes between them in each non-preserved module  Click here for additional data file
Genes (22): VPS25, HMOX2, MIEN1, SFTA2, DNAJB12, KRT18, ELMO3, DHRS13, KRTCAP2, ABHD12, TLCD1, KDF1, BICDL2, TMEM187, PRR13, VPS37B, TMC4, ATP6V0B, TAF6L, RAB40C, BCAP31, ZBTB42

Column: Data_Sheet_5.xlsx--Unnamed_56
Caption: Supplementary File **S5**  List of specific hub genes of NEM, MMES, and MSES, and common hub genes between them in each non-preserved module  Click here for additional data file
Genes (446): PIGL, PHAX, SETD6, AKAP14, KBTBD4, THADA, ISY1, REEP6, MRPL9, ZNF622, PSMA7, PRPF38A, SLC31A1, COA1, NDUFB6, MIMS1, IGBP1, AP3S1, ZNF35, PLGRKT, TBCCD1, RNLS, NPAT, ROBO1, DSEL, GCA, TTC5, PCDH7, MTFMT, SORD, MEF2C, PLBD1, ZXDB, TMEM17, ZNF2, MRPS33, ABRACL, TMEM14B, FCHSD2, DHPS, RABIF, XRCC4, KIAA1958, MYCT1, TIFA, TET1, CRIPT, MTRFR, YIPF1, FBXO22, GCSH, RNF41, MED8, SLC25A4, TMEM161A, PIGH, ZNF630, SNIP1, SLC25A33, IFIT2, DNAH9, MKKS, TAF4B, RAD51B, AP5S1, RRAGB, EXOSC1, DCAF4, CYP2U1, ZNF616, PGCKA1, DPCD, NDUFA6, RPP40, ELOVL4, HINT3, FAU, KNOP1, ZNF225, BEX4, IFT46, CNOT9, THAP10, KXD1, MBNL3, WASF1, SPATA17, STK11, SPRTN, NUAK1, EID2B, ST6GALNAC3, TDP1, IFT70A, HS2ST1, RBL1, RPS9, CSNK2A1, ADSL, NUDT6, ZNF597, SIAH1, MORN2, CWF19L1, ZNF416, NIPSNAP3B, LSAMP, PSMD13, EFCAB11, TOMM40L, GATB, MSANTD3, PRDX4, PINLYP, STON2, RAB8B, NOA1, PITHD1, DNAJC12, SNRPG, CMPK2, DCK, KIAA2013, BEND7, ZNF571, ZNRD2, SRRD, PLA2G12A, VDAC2, MRPL46, SMIM7, MAP3K21, COQ3, PIP4P2, ZNF567, GIMAP2, RNF7, ZNF546, PNMA2, NUP62CL, NDUFV2, ZNF570, CIAPIN1, LRRC34, PPAT, ACAA2, VAPB, HENMT1, HYCC1, PNPLA4, RNF34, MRPL58, MCPH1, NUBPL, EIF2B2, ARL6IP6, PTGR2, TRAF3, ZNF776, ZNF569, TMEM70, PPP1R3E, SDHB, C11orf71, RPL22L1, ADAMTS3, SMYD4, ZSCAN25, LRRC42, ZNF207, ZNF114, ACADL, DNAAF10, MRPS18C, FITM2, ATF1, PACRG, EIF5A2, CSTF2T, SLC23A2, COX5B, PALB2, TRIM68, ZNF521, SLC35G1, HCFC2, TMEM184C, DCAF12L1, ATL1, YBX1, OXNAD1, ELOC, MALSU1, TMA7, C12orf76, RP9, NXPE3, RBBP5, TFAM, ZNF891, CAVIN2, HHAT, C1QBP, RECK, DNAAF4, DCTD, ZNF77, ZNRF2, SMDT1, SLC67A2, ZNF718, FAABTP, KCTD6, SDCCAG8, CEP41, MIX23, SVBP, PTMA, UBE2Q1, PRMT6, TXNDC17, ZKSCAN7, C8orf48, HK2, NDUFAF4, ZNF501, YARS1, SIRT5, STX8, CFAP300, FAR2, C1orf174, ASAH2B, BCDIN3D, OTUD7B, SFR1, RPP30, NUP85, CIAO2A, SLC7A6OS, STAU2, NDUFB3, CEP15, TMEM185B, NME5, USP39, KAT8, SP4, FBXO15, STARD3NL, RAP2B, SMIM20, CHURC1, EML5, RPS28, DNAI4, SMIM10, PITPNC1, FCSK, SFT2D1, INTS7, TRNAU1AP, SYNC, GRPEL1, USP27X, LLPH, DNAJB6, NRF1, TAS2R14, GSPT2, GTF2A2, SIPA1, VPS35L, AP1S1, GATM, SDC2, MPPE1, FZD3, PPIE, DDX19A, SS18L2, ZNF236, AP3D1, NR3C1, TLE4, ZNF670, PLPPR4, ESRRG, FKBP7, EPM2A, AP4S1, GTF2H3, EMP2, POLR3A, DNAJC8, LCA5, CCDC181, PPP1R7, CAMSAP2, SFXN4, ZFAND4, EMC1, DDX19B, PLOD2, GLRX3, PDCD5, SNUPN, CPLANE1, NFKB1, GID8, CHAC2, PDE7B, DPH6, SNX16, COA6, ZNF311, DNAH14, TMEM60, SDHC, TRIM4, OCEL1, BPHL, ZNF222, ABHD13, TIMM10B, HPS4, FUCA2, FAM81B, EXOSC2, ZNF200, ZNF706, SLC39A11, SEC22C, KLHL5, STMP1, BCKDHA, ALG10, ZNF420, UBE2D1, MRPS17, MTRR, ZSCAN16, MCTS1, CMSS1, XK, NSL1, ZNF473, IFTAP, UBE3D, LSM3, RPLP0, FZD1, GRSF1, RPL10A, RHNO1, KIAA1143, NECTIN3, SATB2, PGAP1, TGFBRAP1, SENP8, ZNF684, TMEM182, MTHFD2L, DCLRE1B, STK38L, TFIP11, TMEM41A, ALKBH8, MRPL44, THG1L, FBXL20, SUSD1, TMEM167A, ZNF813, ZNF709, UBE2G1, PDCD6, ITGB5, TEX9, REEP3, MXD1, CFAP97, C19orf12, BPNT2, SERTAD3, TUSC2, RNF113A, MCUR1, NUDCD2, SIKE1, WBP11, ANTKMT, ACOT13, POFUT3, POLH, COQ7, TPMT, TCFL5, LSM8, TMEM218, MRPL18, PDCD2, B4GALT6, SUMF1, SVIP, EID3, BEND6, CNIH4, NDFIP2, NUDT11, NDUFA12, CCDC125, TP53RK, LAYN, METTL2B, YAF2, RHEB, C9orf85, IFT22, ZNF764, TIGAR, HDAC4, CFAP68, ZNF230, STRIP1, PTPDC1, ATP5MG, CASP2, TMEM38B, FTO, LMBR1, TSLIG1, ZNHIT3, MRPL10, ADPRM, CCDC121, HLCS, RP2, GEMIN6, DR1, DMAC1, NPL, MAGOHB, UBE2F, STRN
